Paper: PMC8843813
Gene lists read by software from the paper's tables and supplementary files (Rummagene). Names were converted to human gene symbols, whatever the organism studied; row order is not kept.

Column: 41556_2021_836_MOESM3_ESM.xlsx-Table_S2_Sequence_for_gRNAs-Unnamed_1
Caption: DNA. The fragments encoding the recombination enzymes were Gibson assembled into backbones (Addgene, plasmid 6**1**)  Supplementary Table 1. Sequences of all SSAPs tested in this study. Supplementary Table 2. Sequences of the gRNAs used in this study. Guides starting with sp indicate SpCas9 gRNA targets and guides starting with dsp indicate dSpCas9 gRNA targets. Supplementary Table 3. List of plasmids (all of which will be available at Addgene with a plasmid ID). Supplementary Table 4. Sequences of the primers used for donor DNA (HDR template) generation, targeted sequencing and NGS assays. All NGS adaptor sequences are shown in red
Genes (9): ACTB BCAP31 CLTA DYNLT1 H2BC12 HSP90AA1 POU5F1 PPP1R12C RAB11A

Column: 41556_2021_836_MOESM3_ESM.xlsx-Table_S4_Primer_Sequences-Unnamed_2
Genes (9): ACTB BCAP31 CLTA DYNLT1 EMX1 H2BC12 HSP90AA1 POU5F1 RAB11A
